Source: Rummagene, which extracts columns of genes from supplementary tables. Genes are given as human symbols even where the study used another organism, and not in the table's order.

Genes (19): F3 FUT4 EPHA2 CDH5 CD44 FLT1 FGFR2 MT-CO2 MMP2 INSR MMP14 ACTB L1CAM EPHA4 KDR EGFR MCAM IGF1R FGFR1
Column: 13058_2019_Article_1167.nxml--Antigen
Caption: a FACSAria II cell sorter (BD Biosciences). The antibodies used are listed in Table **1**  Lists of antibodies used for flow cytometry and western blottingAntibodies for cell sortingCD44CD142CD144CD146CD171CD220CD221ERBB1SSEA-1Mouse IgG1 κMouse IgG2a κMouse IgG2b κMouse IgM κPrimary antibodies for western blottingCOX2MMP2MMP14p-SMAD2 (S465/467)/SMAD3 (S423/425)SMAD2/3p-EPHA4 (Y596)EPHA4p-EPHA2 (S897)EPHA2VEGFR2ACTBFGFR1FGFR2IGF1RVEGFR1Secondary antibodies for western blottingMouse IgGRabbit IgG

Genes (169): SELL CD36 ITGB4 CD209 SEMA7A CD84 KIR3DL1 TNFRSF8 CD53 CD46 FASLG LAIR1 CSF3R ITGAE PECAM1 KIR2DS1 ICAM3 CXCR3 CD164 TFRC ITGB1 NGFR CD83 MRC1 CD6 CD177 LY9 CCR7 DPP4 TNFSF8 ALCAM ABCG2 LAMP1 F3 CD63 IL6ST NCAM1 FUT4 SLAMF1 CD93 CD33 THY1 CD47 CD226 TNFRSF1A PTGDR2 TSPAN7 CD5 CD80 CD9 FCER2 CD2 SIRPB1 SDC1 LAMP2 SELE VCAM1 CD7 ICAM1 CD27 SIGLEC7 CD34 CD14 CD48 CD109 KLRB1 LRP1 CSF2RA CD151 CEACAM8 KIT CTLA4 PDCD1 CD86 IL3RA ICOS LILRA5 THBD CD55 CD37 CD19 L1CAM CD72 MME CD74 IL2RG CD274 CD59 FAS CD244 LIFR CD69 PTPRC NECTIN2 CDH5 CD81 SELP IL4R MUC1 CD70 IL1R2 CXCR1 CCR6 F11R BSG FLT3 CR2 IFNGR1 GP9 ERBB2 PLAUR ICOSLG CD38 IL7R CCR5 B3GAT1 FCAR TNFRSF9 ENTPD1 ITGB2 ABCB1 IL10RA TNFRSF1B CD22 CCR3 CD180 NT5E CR1 SEMA4D KDR CD58 IL12RB1 C5AR1 IL6R CD24 MCAM SELPLG NCR1 INSR GYPA ITGB3 CD4 IGF1R PDCD1LG2 TNFRSF4 KLRK1 NCR3 ANPEP NCR2 ITGA5 CD99 IL2RB CXCR4 SPN TNFRSF13B CD44 CD28 CD40LG FCGR1A PSG1 CD40 ITGA6 TLR2 ITGA1 TNFRSF13C CD200 CD163 ICAM2 KLRD1
Column: 13058_2019_1167_MOESM1_ESM.xlsx-BT474-Antigen; 13058_2019_1167_MOESM1_ESM.xlsx-SKBR3-Antigen
Caption: cell surface markers in Tzm-loaded cells and control cells (Fig. 2a and Additional file **1**)  MFI and Pos values for 242 cell surface markers. (XLSX 53 kb)

Paper: PMC6683360
